Paper: PMC9248877
Source: Rummagene, which extracts columns of genes from supplementary tables. Genes are given as human symbols even where the study used another organism, and not in the table's order.

Column: supp_gr.276251.121_Supplemental_Table_S3.xlsx-Sheet1-Unnamed_2
Caption: Supplemental Material
Genes (63): ATF2 ATF4 ATF6 BARX2 CLOCK CREB3 CREB3L1 CREM CTCF EHF ELF5 ELK4 ERF FIGLA FOS FOSB FOXC2 FOXI1 FOXO3 FOXO4 GLIS2 GRHL1 GRHL2 HES6 JUN KLF11 KLF13 KLF16 MEIS1 NFATC1 NFE2L1 NFIA NFIB NFIX NR4A1 NR4A2 OVOL1 PITX2 PLAG1 POU6F1 PPARD RARA RORA RORC RREB1 SOX10 SOX9 SP1 SPDEF SREBF1 SREBF2 TBX3 TFAP2A TFAP4 TP73 XBP1 ZBTB26 ZBTB33 ZBTB6 ZNF341 ZNF410 ZNF652 ZNF740
